Source: Rummagene, which extracts columns of genes from supplementary tables. Genes are given as human symbols even where the study used another organism, and not in the table's order.

Genes (9): FAS, CD63, TFRC, ATP1B3, SLC3A2, IGF1R, ITGA3, ITGB1, ADAM17
Column: v1.xml-Table_1-gene_symbol

Genes (6): FAS, IGF1R, CD63, ATP1B3, TFRC, ITGB1
Column: v1.xml-Table_1-CD_name

Paper: PMC6118346
